Paper: PMC7899947 (part 2 of 3)
Source: Rummagene, which extracts columns of genes from supplementary tables. Genes are given as human symbols even where the study used another organism, and not in the table's order.

Column: mmc1.xlsx-GE_TNBC_vs_NT-fold2_0_adjp0_05-Unnamed_1
Genes (2298): HPSE2 OSBPL1A CDH23 AADACL2 POLK CMBL ZFP36L2 FBLN2 ARAP3 MGLL CNN1 GRIA4 NPIPA9 ALB PDE11A CNRIP1 PALMD SOSTDC1 STC1 APOC2 N4BP2L1 CDK1 PTPRT DIXDC1 MAP1LC3C HOXD4 IDO1 KIZ VWA5A GBP5 SH3BP5 GPHN NECTIN3 PLEKHS1 MCM10 GRIK3 EDN1 EFCAB6 TP53BP1 OR5P2 DAB2IP CALML3 ANO6 PDE1A APLF LRP1 PURA SCGB2A2 PCSK7 CLDN11 MYOM1 MAN1C1 PRKCE RFX8 DYNLRB2 C1orf21 GSTM1 LAMA3 NOP53 JADE2 SCN4B LRRC17 RASD1 CCN5 COL17A1 ITPR1 RBM23 IRX2 BTBD19 HJURP PKP2 AKT3 SDC2 SEMA6D CTLA4 CDKN2C EID1 ABCA5 PIP5K1B PI15 RBM24 ZMAT1 GTF2IRD2 SERPINA5 PLCB1 SRPX FAM110B FAM184A STAB2 COLGALT2 CRISPLD2 ZEB2 MAP3K6 HMCN2 LAMA1 TMEM273 SYNE1 RPGR MYO9A SAMD5 AFAP1L1 NEK10 LRRC49 YAP1 SELENBP1 STAT5B POLR2J2 EMP1 TMPRSS2 ECE1 STAT5A WLS ARID5A CDC6 MAPKBP1 DEPP1 ISM1 RHOBTB3 MT-CYB ARHGAP26 NCAM1 ARHGEF38 CEBPD GPC3 EDNRB MYO1H GOLGA8B SH2D3C ITGA2 ITGA8 KMT2A AREG RGMB SKI TNMD BBS9 DMD ABHD14B RAD51AP1 CAB39L FABP7 OAF ITGA3 THRA MSRB3 CCDC124 ANGPT1 SNCA MEIS1 PALM2AKAP2 TMEM200B PLXDC1 BMX RAI2 TK2 GPX3 DES EEPD1 NOVA1 OVCH2 COLEC12 SPARCL1 CHL1 ZFYVE9 PCCA SFRP1 PLCD3 GKAP1 NPAS3 BACE1 PTTG1 THBD ITGA7 ANO1 BCL6 ITIH5 ALDH1A3 LPL EPS8 CYP21A2 PRNP LGI4 AHNAK MEDAG MMD LGALS12 EGR3 PCDH9 GAS6 HEPACAM FADS3 PCDH18 LTBP2 STIL AMPH MROH9 PCDHGA2 CNTNAP3 TPSAB1 ECM2 CCM2L SMTN ZNF846 PLAAT5 PDGFD CDC42EP5 KRT15 HYI CALCOCO2 SNTG2 ZC2HC1A MMP9 THNSL2 MAPK8IP1 PROX1 SMAD5 ALDH6A1 CBLB FGF2 RFTN2 KLF8 CITED2 MOCS1 SMOC2 SPOCK1 LRRN3 ADAMTS1 CCDC141 HGF DIPK2B GNG11 CHIC1 FAM162B ADAM33 TJP1 HMCN1 PTPRB ANXA3 MAP3K20 USP44 GALNT15 ZNF521 PHLDA3 PCDHGB7 SNX33 CEP68 TMOD1 CA3 MYLK MYRIP COL21A1 RNF150 TM4SF18 UST SPART PCSK5 SNRK SNTB2 FPR3 HAS3 MPP7 CPA3 HOXB3 LAMA2 DRC3 RHOB BCO2 S100A9 PPP1R14B BBOF1 SPRY4 EOGT MARK1 PDLIM4 IGF1 TIMP4 PLD1 CENPF FSIP2 ZNF334 EVC SEMA6A MTARC1 STAC2 LIMCH1 CRYBG3 ZNF219 PDGFA FRMD4B ZBTB20 SPRED2 SMG6 NDRG2 NFASC FCGRT COL6A1 UBE2T FGF7 TNS4 ALS2CL ZBTB21 ST6GALNAC6 MPPED2 CDC42BPB PGAP1 MEST AADAC SERPINF1 EPN2 DNAJC18 SSBP2 DPY19L2 NRXN1 MUC6 SYBU RIMKLB CCNE2 TCN1 SH3BGRL2 CRTC3 TLE4 ARHGAP29 BUB1B ATP1A2 PLLP SNAI2 PLAAT3 ZDHHC1 WIF1 HSPA12B ZEB1 PDZD4 TNFSF12 MMP16 TNNT3 TBX3 ACKR3 H2AC7 INPP1 KIF14 ZNF662 ATP8B2 EN1 GCOM1 SULF1 SLC28A3 MCF2L LRRC32 ALDOC GFPT2 TINAGL1 MCM4 SGSM1 CFH SUCNR1 WDFY2 ANPEP GFRA1 KCTD12 ADRA1A DTX1 SMN2 RELL1 TBC1D9 ZBTB47 SGCD ID1 A2M CHRDL1 AKR1C3 PLAT AURKB ZNF703 ITGA10 SCARA5 ARL4A ACP5 NTRK3 DPYSL3 ASF1B SLC12A2 ZFYVE21 PAK3 WNT4 CXCL8 DNASE1L3 TAC1 BDKRB2 ZBTB4 TRIM8 HLA-DQB1 SOD3 PKDCC H1-3 HMBOX1 NID1 NCAPH PAPLN SARM1 KRT17 ROR1 DPT ETFDH IL4I1 DEPTOR PRKD1 SPTAN1 ING5 ZNF704 MYH10 HSPB6 OLFML2A EZH2 LRCH1 CTNNAL1 CTHRC1 TEK NYNRIN ABCC9 TPBG GLYAT SHE RDH5 CNR1 CFAP91 KRT5 CD302 SLC13A4 PIGL COL10A1 AKR1C1 AQP7 EXD3 ARHGAP20 APBB1 RAPH1 C3orf18 TENT5A SELENOP CCDC85A SVIL STMN1 EXO1 ST6GALNAC2 DCUN1D3 IRX1 HOXA5 CPQ CCNA2 OR2A1 CLEC3B OR2A7 DELE1 MCTP1 PDGFRL ATP13A4 MPDZ CACNB4 ZDHHC2 ESM1 TIMP2 AGR2 ELAPOR2 SPAG5 SEMA3G RAPGEF2 CYBRD1 PSAT1 CAMK1 ADH4 NBL1 PCLO PAQR4 AMT TIE1 EHD2 CARF CDCA5 GRAMD2B ERG KLHL29 NEXN CKS2 SYTL2 TOM1L2 MRTFB EML1 EGFL7 FNDC1 BUB1 CDC45 SQLE SELP PHGR1 NEGR1 KIF16B SERPINI1 NME5 BEND5 OBSL1 TAGLN NR4A3 SPATA46 CCL28 FBXO2 FAM47E NRG2 CCDC167 ANKRD65 APPL2 MITF DCN THSD7B CACNA1D ADAMTS3 NGFR NAALADL1 BAZ2B VAMP3 GALNT16 E2F1 LYPD6 FAM161B PTHLH RRM2 APOD PHLDB1 EIF4EBP1 TUBA1C FXYD6 HADH NFAT5 MLPH FERMT2 PTPN21 MT1X KIF13B LRIG1 ASPM SYNPO SOX10 SASH1 INHBA ANKRA2 TPM2 SHQ1 CDC42EP2 MFAP2 ARMCX4 CAMK2N1 PITX1 STAB1 ECHDC2 APBA1 HSPG2 INHBB SIDT2 ECE2 MAGI1 NEK11 CDO1 EGFLAM H2BC5 H2AZ1 S1PR1 UBE2S PENK TDRD3 COL7A1 RBMS2 CLEC14A KLHL13 LRP8 CDKN1C SHISA2 UBD CMC2 RBP4 ECRG4 RUNX1T1 TAP1 MAP3K12 POU6F1 ARHGEF25 MASP2 PODN FAM241A CPS1 JUN LONRF2 EHBP1 ETV1 CSNK1G3 PHF21B ADAMTS12 CALHM2 ADHFE1 ESR1 CXCL9 CPED1 ACVRL1 GPAM TIPARP HDAC7 FBLN7 LYZ CDON PYROXD2 NLGN2 ZNF385B FYB2 PLAGL1 GSTM5 DUSP6 CCNG1 SLK PDE5A PPEF2 VAMP2 TNS1 ACTG2 CDHR3 RBFOX2 TRIP13 GAS7 RGPD8 ITSN1 FAM107A DCDC2 C1S SYT15 DTL ANKAR TGFB3 C2CD2 GIPC2 PTPRG ZBTB16 RAMP3 CDRT4 ACVR1C RGCC MYH11 TF FBLN5 CARD10 SEMA5A PLCZ1 STK32A KLF2 HSD17B11 SFRP4 TMEM237 SCN3A TNNI3K PRDX1 EFCAB13 FILIP1L GPRASP2 ZNF423 ZDHHC11B MTARC2 CAV2 PDLIM3 NR4A1 CIDEA IGFBP3 BMP4 SOBP EDA2R EIF4B RASA1 TTC6 IDS SCN7A ESAM TDRP ABLIM1 CLMP CYGB ARHGEF10 MAOB MT-ND5 RECQL4 FAM131A NDN ATOH8 ZNF91 LILRB5 PIK3C2G LDB2 GJB2 MTURN DST TCIM KALRN CCNH ADGRF5 RAB3IL1 ZFHX4 BMERB1 HSPB7 CPEB2 NEDD9 PLPP4 GPRC5C PAN2 SLC52A2 ALDH2 OMD ENPEP SLMAP DDR2 EIF4E3 SNRPN ATOSA MTUS1 CSRP1 TMEM150C GSDMC ERBB4 RNF180 NPIPA1 TCTN1 RAMP2 MBNL2 ADAMTSL4 MPP2 MSANTD2 SCGB3A1 BDH2 ADGRL3 HMGCS2 AURKA CSRNP3 INPP4B HLF LONRF3 RGS1 PARM1 RBBP8 HTRA1 IL33 SBF2 TMEM37 DENND2A MMP1 EDN2 TREH NUSAP1 RGS5 EPHX2 NDST1 NRXN2 CFAP36 CREBBP NAP1L2 MAGI2 MMRN2 CAPN3 ROBO3 TAT RGMA KLHL3 LVRN IRAK3 SYN2 CACHD1 RORA ST8SIA6 NPFF F13A1 MATN2 PRKN SLC16A7 VWF TMEM91 NAV2 H2BC18 PPP1R14A FAT4 SLC7A8 CYYR1 TPM1 CLXN DYNC2LI1 TMTC1 ADCY4 ANGPTL2 SHISA6 DOCK9 RALGAPA1 HSPB2 PCOLCE ACADL KPNA2 CA12 TLL1 MMP23B KRT14 TRPC6 PNRC1 ARHGAP24 SLC10A6 EBF4 SENP7 ABCA10 SLC13A2 CDH6 TFAP2B HPGDS LAMB1 NEK2 NEBL MMP2 CAPN6 AP2A2 ADAMTS9 TTC8 SPDEF CDC25A IL6ST FOXN3 EPHA2 NPHP3 MAF GLI3 GSC TGFB1I1 SORBS3 QRFP LAPTM5 CENPA TNN CDH5 MRGPRF RAPGEF4 CCNI CXCL12 PABIR1 CST1 TNS2 AASS CCN4 PLXNA4 KLF15 RNASEH2A GATA3 FAM86B1 PTPRM FAM180A RASSF8 TBC1D19 HSPB8 RCAN1 VEGFD PRX ATF3 ABCG2 CST3 HIC1 PER1 ADCY1 DCHS1 LRP2 EYA2 CSRNP1 KIF12 MME TPO PLEKHG5 AFAP1L2 FRMD6 LMO2 PRKAR2B AGR3 LAMC2 SLCO2A1 ECSCR IFI30 TPPP3 GRK3 CFAP54 RARA SEMA3B ADH1A SLC39A6 S100A7 KANK3 PAMR1 OLFML1 ZNF83 AR MGP RGS6 KANK2 ARMCX2 CDKN3 THSD1 KIF2C EFHD1 AGTR1 GNG12 PPP1R12B DOCK1 DAB2 ZNF10 UCHL1 FOXP1 PLIN4 DNAI4 S100B CNTNAP3B JAM2 SIK2 CBX2 TUBG2 GPSM1 CD36 MEIS2 RUFY2 SH3RF2 LSP1 ACCS CXCL10 DPP4 ROBO4 SALL2 TUB LEPR CTSS PRAME LATS2 AFF3 SVEP1 ADGRV1 CKB ARHGAP10 NIPSNAP3B NUMA1 SESN3 ADGRL2 LIMS2 MFGE8 AKAP6 PHF1 KCNMB1 NPHP1 ACADS H3C14 TRIM29 ARL10 EDARADD ALDH1A2 LRRFIP1 ARL13B ALDH3A2 ARMCX1 JPT1 DEPDC1 ANGPT4 MOK RERGL CNTN4 BLCAP H2AC21 FMO1 GPM6B NICN1 CALCRL TESC TYMP CBX7 ARRB1 ADAM8 NCALD ENPP2 ID4 MICA NAALADL2 APH1B FRS2 CLEC7A ARMH4 FCGR3A PPP1R15A ZSCAN23 DHCR7 DLC1 CD34 SLC12A4 PNPLA2 FAM43A WFDC2 ZNF366 H3C15 TROAP OGN MEIS3 HIPK3 GNG2 CTDSPL THRSP PREX2 NNAT GSTM2 CENPE EGR2 GHR TMEM98 AIFM2 PRDM5 MCAM ZNF106 MAP1A STEAP4 SLC40A1 CRMP1 H3C13 RERE RIPOR3 ZNF436 DUSP4 SLC27A1 MAB21L3 FAM3B CAVIN2 MEOX2 MYBL2 MT-ND2 CKAP2 ANO2 SUN1 NTRK2 GAS1 SMYD1 ACVR2A MYL7 CCDC136 PPP1R1A MRAS CREBRF TCEAL7 CDC14B ISLR CD38 KLF5 CDC14A CCNE1 KIF18B CLEC1A PLA2R1 ANXA1 LPAR6 S100A8 C1QTNF7 SYNE3 EDA MPHOSPH8 TEAD1 HMMR PFKFB1 STEAP2 CIDEC IHO1 RUFY3 GGH KDR MRTFA CRYAB RPS6KA2 TPPP AMY2B HAND2 IL17RD COL25A1 KIT RACGAP1 GRAMD1C ASPNAT PARVA ZYX CTSG CCDC39 GPR146 CLIC5 FAXDC2 ABI3BP PLN ADAMTSL1 SLC16A12 CCDC8 MEGF11 TAL1 EPSTI1 NSG1 CEACAM1 LEAP2 RTL5 TACC1 ZWINT PCDHGC3 PEAR1 KLF7 CDCA7 SAA2 TRMT9B GOLGA8A DMTN FGFR2 CDKN2A SH3D19 EPB41L5 FGF10 IQCN SLC16A3 ETS2 NMNAT3 AOX1 NR3C1 H2BC11 NAALAD2 ARHGEF17 JAM3 RGPD5 NDNF APOLD1 TCTN2 ARHGAP6 FOXO4 BMP5 PFKFB3 DNM1 C7 NFIA KL FRY NBEA PLCH2 CCN1 CPXM2 CLMN C4B PTPRQ HBA2 FAT3 ADAMTS15 TLE2 CAPN11 GLT8D2 HOXA6 CCDC149 CA4 ATP10D NTN4 ADRA2A MAML2 IRAG1 ADH7 H2BC12 ZNF391 VGLL3 FOXA1 DIAPH3 PLEKHA4 VSIG2 MAFF TACR1 EXOC6B MT1M BBIP1 SHF SEMA3C CLSPN ZDBF2 CD80 NCOR1 SERPING1 FAM13A MKI67 CYP4Z1 RGS11 CYP4F12 PTPN13 MFAP4 LAMC1 TBX2 MAST4 MEOX1 PIK3R1 DYNC2H1 GASK1B STK32B SDC1 SLC26A5 LONRF1 NFATC2 GABRE APOL3 HBA1 LIMA1 INTU NFIB TTC23 KCTD14 NRG1 FGD4 SLC5A9 IGIP WDFY3 CEP55 MMP13 ZSCAN18 ITGA1 CFD FER GPD1 SLC27A6 GAPDH MYADM DLK1 DNAH6 DAAM2 H3C12 MLXIPL THRB OR2I1 TGFBR2 TEF MYOF PRELID2 RASA4 WDR19 MYO5C E2F8 COX7A1 HORMAD1 SYCP3 H2AC25 GARNL3 PLTP OGFRL1 SPON2 FTO SPAG16 TDRD10 GRIA3 TTC12 SCNN1A ZNF135 GGTA1 CLU CXCR4 TMEM255A DAPK2 NPR1 ZNF516 FHL1 PRRG3 CDK17 COL4A5 ACSM6 FMOD TCF4 PLP1 PCBP2 RRAD NFIC SLC25A27 PCDHB14 MYBPC1 MXI1 ACER2 ZDHHC11 DDX39A CPE C6 WASF3 SNED1 PLIN5 PBX1 AMPD1 LHX6 PTGIS TP53AIP1 GSTM4 PRSS48 TTN SPEF2 COL6A2 SPTBN1 MOB3B DNMBP CORO2B GLS2 ABLIM3 H1-1 LIPE TRIO GSTO2 FGF1 SLC38A11 ZCCHC24 SAMD8 ARHGAP42 CES1 TTK COBLL1 PPP2R1B RBPMS BEGAIN BORCS7 C16orf89 CCN2 NHSL2 LPAR1 KCNAB1 ZNF385D EPB41L2 ADGRA2 ADCY9 MELK RFX2 RECK DLG4 MXRA8 ARHGEF37 NCOA1 ALDH1A1 PLXNB1 CACNA1C BICRAL MALRD1 ADGRD2 ASTN1 EPHA4 AOC3 SLC25A25 ACOX2 G0S2 ADAMTS8 PID1 FZD7 PDZK1 ANTXR2 ACSS3 STX12 PTPN14 PDE2A ATF7 TRIM59 GGT5 PHYHIP NDST2 ADAMDEC1 CDCA8 ADGRL4 FLT1 PRICKLE2 FHOD3 ZNF214 FAM13B HMGCLL1 TMT1A FHL2 EBF2 CKMT2 CACNA2D1 CBS SLC1A7 NUF2 BNC2 RND3 DHRS3 TPX2 RPS6KA5 LUZP2 LMOD1 WDTC1 CMYA5 REV3L ARHGEF28 PHLDB2 ADD3 HSPA12A PLAC9 SOS2 CFAP70 EDN3 PDE3A STON2 CHD9 CYP17A1 ADCY5 H6PD BARX2 NES PTGS2 PROS1 CADPS2 LGR4 ADIRF ABRACL LGR6 SNX9 ITM2A TSHZ2 C1orf115 IL11RA NEDD4L LAMB3 NISCH AXIN2 NCKIPSD ORM1 SH3GLB2 PALLD CT83 ANKRD36C ABCD4 ARHGAP40 EBF1 LHFPL6 FOS MLH3 FBXW4 CLIP4 SOX13 IL33R H4C11 SRRM2 LMNB1 CAMK2B MED13L USP53 FEN1 PER2 CSF1 ELOVL7 COL15A1 GAS2L3 SLC22A17 HLA-DQA2 H2BC26 PLAU PDK2 FAM193B DNALI1 GEM CTSO RABEP1 TMEM220 SMAD3 MTERF2 LRRN4CL TMEM232 SNCG PLK2 EVC2 ARHGEF5 JCHAIN CCDC152 GRIA1 MSRA TRIM9 FNDC4 CENPU NEURL1B NPDC1 FLNC AZGP1 KIRREL1 RASIP1 BOC PTGER3 ABCA8 ABCA9 NRN1 PLEKHA5 TMEM144 BRAF C1R L3MBTL1 NCAPG PROCR UBAP1L PDE7B KITLG SOX17 TMEM178A TSHZ3 F3 DENND2B BIN1 CPZ DSEL EGR1 FAM184B ENTREP1 BIN3 CLPS KLB ATP7B JHY NECAB1 BIRC5 TPCN1 NMNAT2 TACC3 LAYN MAD2L1 SERINC1 PTGFR SEC14L2 BCL2A1 MT1E DYNC1I1 LRFN5 TCF7 TRHDE ARB2A TFF1 LRP5 LDLR ANLN GJC3 USP11 TSHZ1 CENATAC CDC20 SPATA7 CHPT1 VIPR2 SNX21 FADS2 ARL15 ELAPOR1 ARHGEF40 EFEMP1 H2AC13 LYVE1 ADCYAP1R1 PYGL ANKRD30B SLC24A1 STAT1 MYOC SEMA3A PXN KIAA1217 CPB1 SRSF5 EGF MXRA7 OLFML3 CACNB2 EGFL8 MICU3 CPLX1 ABCB1 FSTL1 SLC48A1 ARRDC3 YPEL4 EVA1C SDK1 HOXD3 OBSCN KIF4A RADIL JUND ARHGAP5 TBX18 DMGDH LCA5 TMEM8B BLID PHYHD1 TRO BBS7 OSCP1 CREB5 NT5E HEG1 IFT88 PDE8B PDE1C IQGAP3 TMEM88 RGPD6 SYNM TCP11L2 CGNL1 GPRC5B AVPR1A KLF4 MAP7D3 RGL1 P3H2 OR5P3 CDC25C IP6K2 DCLK1 BTNL9 CNTN1 SAV1 MYLIP SYNPO2 JPH2 LAMB2 GLUD1 KIF20A CEP112 RHOU FEZ1 ZNF280D TTC28 MRC2 PHYKPL ZHX3 EPB41L1 MMP11 HBB MTRFR FAM149A ZNF660 HIP1 LIN7A SLC1A1 MYL9 ARHGAP11A IGF1R APOBEC3B ADH1B IL17B RUNDC3B ANGPTL4 PI16 RHOBTB2 FOXO3 CX3CR1 C1orf226 NAV3 ALX4 HEPACAM2 FN1 AQP1 INMT FLT4 DHRS12 KCNIP2 PER3 RNPC3 KLHDC1 CHST3 CTTNBP2 EPAS1 ZNF483 PHLDA1 TSTD2 PDGFRA BTG2 GPR17 LTBP3 FBLN1 ZNF177 PXDC1 ENPP1 CALML5 H2AX LDLRAD2 FGF14 ALDH1L1 PLSCR4 BBS1 CEP126 GTF2IRD2B ANK2 SGSM2 IRS2 RARRES2 PLK1 CXCL13 GABBR1 TDO2 CXCL14 MAP1B SOCS2 GNAI1 SOX5 CFAP43 IGF2 KLHL2 CCND2 PCNA CD52 TFF3 SNORC PPP1R3C AKR1C2 CD300LG TRARG1 SETBP1 BCL2 EFEMP2 ACADSB TSPAN7 ARHGEF6 PPT2 KLC1 H2AC11 BHMT2 ADD1 EPB41L4A FHL5 MTMR7 SACK1D IL20RA H2BC4 SGCE HYCC1 HYDIN DMXL1 SLAMF8 DNAH5 SF1 IL6 SHANK3 PLEKHH2 CXCL2 PIP PTEN LEP SLC22A23 RBM5 SLC22A3 ISG15 FBN1 SCUBE2 KCNC2 CFAP69 TSPYL2 ELOVL5 MCC TSPAN4 ELN ABCC8 TRAK1 CCSER1 NOTCH4 CTSF GRPR ENAM ZNF676 FCGR1A HRNR HIF3A PEX11A ETV5 HOXA3 UBE2C SKA3 CCNB2 ITGB5 AMIGO2 SERP2 RASSF6 WDR86 NOS1AP SHROOM4 HTATIP2 NR3C2 DLG2 PTN VCL C5orf46 LCAT TOP2A CA8 ZDHHC17 MMP19 ZNF208 AFF4 CX3CL1 NR4A2 RSPO3 DLGAP5 NFATC4 PELI2 CHRD SLC22A4 CRY2 NIBAN1 LMNA SCGB1D2 TWIST1 WWC2 SRGAP1 CD209 RAPGEF3 GYPC FGD5 COL16A1 FILIP1 GPD1L ZFP36 ACSS2 PNPLA7 RASL12 SHROOM3 NCAM2 PDLIM1 FAM13C GSTM3 KIF23 TPSB2 ATN1 AMOTL1 DRC11 HOXD9 CAVIN1 SLCO3A1 GRID1 ZFPM2 LRRC70 CIRBP CCL21 ZBTB46 CDCA2 PPARG BLM PRKG1 DRC8 TMEM132A CALCOCO1 IGFBP5 LYPD6B BBOX1 CLSTN2 NPY1R BMPR1A PJVK SCRN2 CENPW OXTR KIAA0408 PKD1L2 KIF13A HMGB3 MASP1 FRZB H1-5 IL3RA PTH1R PPP1R12A SPATA24 DMKN STARD9 CALHM6 RELN MFAP5 CCDC148 KIF26B OSR2 YBX3 CLDN19 TRIOBP GNB5 SMARCA1 KIAA0232 AMOTL2 MYOM2 INPP5J TCF7L2 PKD2 PCDH1 TCEAL2 NPR2 PALM JADE1 MAMDC2 SC5D C11orf96 DZIP1L RTL1 APCDD1 DKK3 WDR17 CYP4V2 BMPER OASL CAPS2 CCNB1 HOXD8 LDHD ADRB2 PCOLCE2 COL11A1 ART3 GAREM1 GZMB CILP BACH2 SESN1 ARID5B FOXI1 METTL24 IGFBP2 C19orf33 SRPX2 CLK4 PTGES MAB21L1 HCAR1 CTNND2 PLK3 PLIN1 CLDN8 FREM1 GSN MYCT1 SAMSN1 OLFM1 ANKRD30A ATG2B TIMP3 DAAM1 SMARCC2 SAMD4A ATXN3 PRELP TAMALIN CRISPLD1 MAOA PDE9A MND1 ZC3H6 PKP4 NR2F1 PTGDS FLRT2 VIM PON3 CC2D2A PCM1 PPP3CB PCK1 PLVAP HMGA1 KCNJ8 LETM2 HDC SCN9A WFS1 TMEM132C FANCI LIFR SPATA6 MUCL1 FOSB CYTH3 RNASE4 MT1A NPY2R RNLS RBP7 SLC19A2 CYB5D2 ADCY6 MYO1C CRTAP VSIR SCARA3 NFIX ADGRD1 SNCAIP FOXP2 SGK2 APBB2 TCEAL1 CASQ2 RCAN2 AXL CCDC158 GREB1 IDH2 SMAD9 KIF11 ATL1 LYRM9 PPP1R1B ANKRD18A RPL34 TK1 CCDC74A SLIT3 PBK CITED1 ZNF608 PCYOX1 EBF3 MIDEAS ARHGAP19 KATNAL1 CELF2 C14orf132 RALGAPA2 ABTB1 CRACR2B BRINP1 IGFBP6 CNTFR ITGA9 CYP4F22 PAPPA2 TRNP1 SPATA18 LRP4 SFRP2 PTPRS PRDM11 LTB DPYSL2 DCX AHR RGS22 H2AC18 SORBS1 LNX1 ANKS1B KANK1 PDZD2 CCDC171 DNAJC12 MAPT APOC1 PCDH19 CCDC3 KLK5 CYP4B1 DNAAF9 S100A11 C3 SEMA3D ACKR1 IGSF10 TMEM26 IFI6 RPS6KA6 NLGN1 FOXO1 LARP6 TSC22D1 LRP1B DLG5 KRT16 GFRA2 CAV1 ECI2 ABCA6 CSAD PHF10 EMCN PAPPA RIC3 KLF9 TTLL3 SAA1 SLC10A1 NEO1 PHOSPHO2 UTRN PKMYT1 KIFC1 ACTA2 PARD3B C14orf180 CPXM1 ME3 RHOJ RETREG1 DNAAF11 EIF4EBP2 GPRASP1 SLC7A14 HABP4 LAMA4 STXBP1 SLC19A3 ACACB SACK1A SSPN CFI WSB1 TPRG1 AKAP19 PKHD1L1 ERRFI1 ALDH4A1 UNC5C SPP1 MAPK10 EGFR MCM2 ICA1L ANG ZNF395 ICAM2 ITGA5 PYCR1 KCTD3 TUBB2B SYTL4 HYAL1 PLA2G6 CXCL11 PDK4 FBXL7 KCNT2 FGFR1 TLDC2 FBXL3 THSD4 FIBIN ITM2B RERG SLC4A5 CDADC1 AKAP12 PCLAF PGM5 DUSP1 NBPF1 MEX3A RAB30 VIPR1 TTC21B LENG8 GRK5 ABCB5 UACA TFPI NR5A2 PMP22 GNAL CLDN5 EZH1 FABP4 SULT1A4 CYP4X1 PDGFRB ZNF727 PLPP1 ADIPOQ RANBP3L GGT7 KIF15 COL14A1 H2BC15 RMDN2 ITGB6 RYR3 XPC VSTM4 TENM2 FZD4 CRIM1 STARD13 AFF1 OSR1 ABI2 GABARAPL1 TFAP2C TGFBR3 PPL DEFB109B SLC4A7 H3C4 GIMAP8 PRDM8 TWIST2 MYEOV SULT1C4 NEDD4 RAB27B LURAP1 SLCO4A1 SCGB2A1 TCEAL5 S100P NOSTRIN PGR KY TRPC1 SORBS2 SLC7A5 MYB ITGA6 CMA1 TBX15 RASL10A WNT11 LRRC15 MET CCDC170 TMEM47 LAMC3 GYG2 PPFIBP1 ANGPTL1 SEC61G BICC1 LTF TLN2 ALPL CAPN8 TMEM212 ESYT1 CYSTM1 COL4A6 SIK3 ACSF2 AK5 FAM110D AMOT CFL2 MAN1A1 NCOR2 F8 EEF2K TTC21A HECTD2 SPRY1 H2BC13 ANKRD53 BCAR3 NAB1 CLPSL1 CD248 SGCB RUSC2 NDC80 ADH1C ZNF502 PLK4 PIGR P4HTM LTBP4 GLI2 SPRY2 CCDC69 FLCN CADM3 NR2F2 FAT2 CCDC80 RBMS3 BCAM SLIT2 BEND7 GULP1 KCNB1 KNL1 PLPP3 TMEM100 FMO3 TP63 STC2 PJA2 FMO2 RASL11A CAT PDZRN3 HOMER2 IFT46 COL6A6 SBSPON IRS1 VIT DTX3 SLC7A2 CTDSP1 MAML3 ADAMTS5 ARHGEF15 F10 SMAD4 ZBTB44 IGFBP4 MMRN1 SEPTIN10 PRRX1 ULK4 NEK9 ABL1 TNXB RNASE1 AP4S1

Column: mmc3.xlsx-Sheet1-Unnamed_10
Caption: disease and functional analysis in IPA. Upregulated genes in each cluster are listed in **Table S3**  Table S3. Differentially expressed genes in the indicated TNBC cluster
Genes (1878): ISLR PHYHD1 PIK3CG PLXNA4 SERPING1 OAS2 IRX1 ARHGAP40 EFCAB6 CA3 GJB2 RGS5 SNTG2 EVC TFPI STAB2 AK5 PTH1R CDC50B TSC22D1 TESC PRAME GRIK3 NR2F2 KCTD3 TAT CD48 SLC7A8 PYGL FLRT2 KCTD1 CCL17 H2BC13 PTPN6 PDE11A TSHZ2 HCAR1 YAP1 MXRA8 SEPTIN10 FTO LRP1B ADGRF5 ARRB1 FZD1 TOP2A SPEF2 ABCB5 MYO6 CMBL HADH TSPYL2 MOCS1 CCDC171 ECSCR CXCL12 C1orf115 PALLD UCP2 STXBP1 CDCA8 TESPA1 MEOX1 PYHIN1 RUNDC3B PCLO PRSS48 LTBP3 NSUN7 IRAG1 RASL10A TAL1 SCARA5 GNG12 TPPP3 EDNRB PLEK LRP11 CLEC4C CPXM2 CD1E FAM180A PLA2R1 NPR1 CALHM6 CRIP2 ANXA3 H3C14 MAP3K20 ALDOC NBEA COL6A6 BDKRB2 TUB CCDC8 CCDC149 ULK2 PPFIBP1 H2BC18 UBASH3A BBOX1 TFF1 PER1 APOLD1 PCDHGC3 SYNPO2 CSRNP3 PNPLA7 NAALADL2 TMEM8B IRAG2 LONRF2 MET FHL5 NPY1R PTPN13 ZBP1 EDN3 ANKS1B RAPGEF3 RELN ADGRD1 CA12 TCF7L2 JAK3 SPEG LONRF1 CD68 SYTL4 ADAM19 CMYA5 PLCB2 NPAS3 TNS2 DUSP4 GSTM3 FAM13C EPB41L2 USP54 TIMP3 GALNT15 DTX3 TBC1D9 IFIT2 OR5P3 CD96 ZWINT ADH1C EVC2 HSPA4L ZNF219 TYMP IL7R RALGAPA1 PIM2 RGS22 ARHGEF10 PPARG CYP4B1 CLEC7A WNT11 SACK1A BLM SGK2 NRG2 MYH10 CLMN ACER2 ESRRG CXCL14 TAP1 NECTIN3 FN1 ARHGAP10 RGPD5 FAM110D WFDC2 AR RGS11 EBF3 TDO2 CIDEA BUB1B PPL FAT2 TENM2 SLC39A6 YBX3 GLUD1 GPAM SLC12A2 OXTR COTL1 HMMR OSR1 INPP4B TNS4 RSPO3 CRY2 ARHGAP8 SPOCK1 CNTN1 WFS1 RASL12 LIFR CXCL11 STON2 HOMER1 TRAF1 PBX1 PER2 DTL NTRK3 GPRC5C MMRN2 ELF5 ARVCF CNTNAP3 TNMD CFAP91 ZDHHC11 AREG SOBP TOB1 BTK IGFBP6 H2BC15 EPSTI1 SORBS2 ABCA5 RUFY4 GFRA1 RBFOX2 ANPEP TPM1 ADAMTS15 GLI3 CSRP1 HOMER2 HMCN1 PROCR MTARC2 SHROOM3 EFS ANGPTL2 CPED1 LCK SCN4B RASSF8 F10 ZBTB20 IFI44L SLAMF1 AFF3 TAGLN PC SLCO5A1 MARCHF1 CYFIP2 STARD10 NECAB1 CLSTN2 STC1 CLDN11 LPXN TFAP2B RHOB PHYHIP SLC25A29 SCN3A GPR183 OAF FSTL1 PARM1 HOXA3 LIMD2 FAM162B ETNK2 ECHDC3 SPART SEC14L2 ASPM TMOD1 RGS1 PPP1R3C TCEAL4 USP53 FZD4 CHL1 RBPMS JUND ATP1A2 EEF2K AGR3 THBS3 HSH2D LRP5 PSTPIP1 EPB41L1 MAB21L3 MMP16 ARHGEF25 SLC7A2 PDLIM1 RHBDF1 FIBIN OGFRL1 FGFR1 EFEMP1 KLHDC1 DEF6 SLC48A1 CFAP96 RBMS3 CES1 ABLIM3 UNC5C MXI1 MAML3 C16orf89 IFI27 LGI4 GABRE METTL24 LDB2 AOAH TGFB1I1 NYNRIN YPEL4 TTC6 WDR19 MALRD1 LYVE1 AMOTL2 SPATA46 PALM2AKAP2 FGD3 ADCYAP1R1 NEO1 SCNN1A NOXA1 SNX20 BIN2 CAP2 SAA1 PRKD1 MEIS1 SH3BGRL2 RAI2 DYNC2LI1 CXCL9 THSD4 GPR65 ZNF727 KIT SEMA3E PTTG1 ITGA9 ACSM1 PRKG1 RTL1 GPX3 SH3RF1 ACVR1C MYO1C TMC4 EGFL7 CDC14B KRT14 COL4A5 RIMS1 TPD52L1 SNCG CITED2 CADPS2 SERHL2 CORO6 INPP5D CD22 PENK FRS2 PLEKHA4 GPC1 TIPARP GSDMC ZFPM2 FBLN5 CD69 NTRK2 IL17RD ARMCX1 KITLG TMC8 NEXN MATN2 MCF2L MSX2 SLC1A1 TFAP2C IL4I1 BLNK TACC1 CD27 CTNNAL1 DNAJC18 PTPRQ MLXIPL PLEKHS1 ALB PLAC8 DAAM1 MYL9 CAV1 ART3 CLMP APCDD1 NTN4 HSPA12A SLC5A9 KCNA3 FDCSP ADA2 MAOA WDFY4 H3C15 HLA-DPB1 CXCR3 BTLA ABRACL GRB10 PRLR CTHRC1 PTPN21 PHOSPHO2 CDC42EP2 FMO2 PRRG3 AKAP12 TCEA3 DRC11 GNAI1 ABCG2 PIK3C2G DEPTOR ZBTB21 DCDC2 BMPR1A CA4 ST13 PDGFRB CKS2 PID1 RASGRP2 PIP LGALS9 ZNF676 WDFY3 H1-3 TCEAL2 SOX5 CAVIN2 UNC13B CD19 MCOLN2 MYOC EGR3 EYA2 CXorf65 SYN2 FAH RERGL PLIN1 HSPB8 THRSP TMEM25 CA8 TFCP2L1 ST6GALNAC2 SEMA6A MAPT PREX2 PDE2A SRPX SLC25A25 PSMB9 NEK11 NFIA CFAP69 DUSP6 PTGIS NFIC ECHDC2 MAP1B ANKRD44 CAPN8 PPP1R14A CYTH3 SDC2 CHD9 ECE1 CAPN6 SASH3 HLA-DRB5 ZNF662 BTNL9 GYG2 SLC27A6 LMX1B TUBG2 MT1M SORBS3 MTERF2 CEP126 SUN1 PAG1 STXBP6 DOCK2 KIAA1671 MTURN ETV1 DMD HYDIN TMEM100 HTRA3 PBK EBF1 DCLK1 PDZK1 MYOF PLP1 LAMP5 PLAAT3 PIK3AP1 CDCA5 RXRA RASIP1 NGFR LAMC1 FAM131A TNNT3 GZMK TRIOBP NCAPH G0S2 AGR2 GBP5 IKZF3 ITGB8 ALDH1A1 IFIT3 NFAT5 RYR3 SPARCL1 NMNAT3 ITK ZC3H12D RDH5 PHLDA1 ANLN AASS FCER1G SLIT2 H2AC11 ABCA6 CORO1A RBBP8 CD72 FGD5 NOSTRIN FOS MAST4 ZNF385B ARHGAP15 RASAL3 CD79A SCGB1D2 IL21R SLIT3 CD80 IGF1R DNAJC12 FCGR1A MEDAG THSD1 ALDH4A1 DCHS1 PCYOX1 KIAA0408 KLHL13 EOGT GAPT SH3RF2 GSC DOK3 ITGA10 BEND7 WDR86 TLR10 NME5 LAMP3 FOXI1 NUSAP1 PAX5 KRT18 PLD4 PPP1R16B C12orf42 OGN IP6K2 CFAP70 NMNAT2 SIRPG RERG CALCOCO2 LRIG1 CXCL13 FHL1 ZFYVE9 VSTM4 PCDH19 LIMA1 NHERF2 ARHGAP21 MYOM1 ABCA8 ATP9A RFTN2 HLA-DRA TLR6 ITGA2 KCTD14 CD86 FRY HLF HLA-DRB1 ALDH1L1 SH3BP4 CD8B TINAGL1 AKR1C1 DSG2 FCGR3A TBX15 DMKN TPPP KIF12 FLT1 TOM1L2 MYADM ARL4A ATP13A4 BHMT2 KANK3 ADAM33 VIT CNTFR DHRS2 GLRB RAD51AP1 GZMM SEMA6D NCAM2 ELOVL5 CEP55 AMY2B EFHD1 SCGB3A1 GPRASP1 GPR146 ALDH3A2 MARK1 ATP2A3 ADIRF LVRN P2RY10 TK1 ENPP1 LEPR RAPH1 CNTN4 GNG11 PROS1 MMP19 PRKN ZSCAN18 PIGR ARHGEF28 ANKRD30A CXCR4 AMIGO2 GIPC2 KIFC1 LRIG3 MAPK10 PCDHGA2 NR3C2 CLEC3B CXCL10 ANK2 HLA-F CCL28 HIF3A MRGPRF TDRP GRAMD2B ACKR3 FZD8 ZDHHC1 FGFR2 OLFML1 GPHN ERG UBE2C ARHGEF38 FERMT2 FAXDC2 MBNL2 THRB ST8SIA4 PPP1R1A ALDH6A1 LIPE LTB EMB SMYD1 CREB5 CCR5 SPOCK2 ZAP70 KIAA1217 CACHD1 ACTA2 BDH2 PCSK6 GAREM1 WASF3 PGM5 PRICKLE2 RIPOR2 MAB21L1 NES FAT3 FHOD3 VEGFD FYB1 DNAH5 TMT1A GABARAPL1 C14orf180 TBX3 ZNF423 ZBTB47 HLA-DOB CHPT1 ITGB6 SMARCA1 RHOBTB3 JAM2 GPSM1 RBP7 CCN4 ADAMTS1 SETD7 EMCN ADGRL2 GRAP2 MCAM ADCY5 TNFSF8 SP140 PJVK SPDEF CNTNAP3B SEPTIN5 SLMAP LAMA3 HIPK3 FAM177B KLHL6 PDGFA MEIS2 PEX11A OR2A7 GBE1 LETM2 PDZD2 AQP1 PACSIN2 PDGFRL PYROXD2 ITGB5 TNFRSF13C FPR3 KIAA0232 PKMYT1 PLAGL1 MXRA7 CYYR1 ACSS2 TMEM237 ATL1 TNFRSF13B MRAS CTDSPL COBL RTN4 DLK1 GPM6B SOCS2 SYCP3 C1orf226 STEAP4 H2BC5 OBSL1 PCDH1 ATOH8 ENPEP ZCCHC24 ATP7B EXOC6B EHBP1 GSTM2 IL24 PRELP EHF CPE GPRC5B CARD11 SVEP1 GPSM3 KLF15 FGF2 CTSF PGR BMP4 ADH7 GLI2 MFGE8 MKI67 OR2I1 TACC3 SLC26A5 PRKCB CACNA2D1 CC2D2A NPY2R RPS17 EPN2 VIPR1 BNIP3L GCOM1 PRNP IL20RA MYO1G TLE2 TSPAN33 ALDH7A1 PLK1 LAMB2 EBF4 ISG15 ANKRD30B ACAP1 EDA2R SPATA18 AKAP6 RUBCNL MGP GZMA CCL19 FBXL7 HLA-DOA ADCY9 RAB27B BOK LONRF3 NPIPA9 LTBP4 TMEM26 PFKFB1 PON3 STAT1 FGF1 SESTD1 TF IL32 IGSF6 HSPB2 MIMS2 BEGAIN SH3D19 FAM3B ELAPOR1 CRISPLD1 TTC28 TJP1 SLC12A4 RAB17 ADIPOQ RFX2 MKNK2 KLHL29 FCMR DSEL GULP1 DZIP1L NDN KIF13A FGF10 ARHGAP45 LRP4 GNA11 ADCY6 CCDC170 LRRC17 FXYD6 ADGRA3 ITGA7 TSHZ3 SYBU LAMB3 LCA5 MRTFB ABLIM1 MPP3 KIRREL1 EPB41L4B SCGB2A1 OLFML3 PDK4 NCAPG AGPAT2 AZGP1 SNX21 LDHD CD247 CNRIP1 TGFBR3 EPS8 PCBP4 ADRA1A PROX1 RHOJ INHBB DGAT2 MAP1A DRC8 CALML3 NEGR1 GSTM5 DCX RUNX3 PCSK5 FLNC H2BC26 ZHX3 CD8A IGF2 CD7 CD74 LIN7A SEMA4D MAFF DDR2 LNX1 CYP4Z1 AIF1 H2AC7 GLYAT HECTD2 BBOF1 CD180 HSPA12B TNN MMRN1 FAM241A ECI2 OSR2 CD300LG PPP1R15A ECRG4 ALDH1A2 HOXD8 RADIL DUSP1 MAGI1 TP53AIP1 DNMBP SMAP2 ADGRL3 ARHGEF17 ZBTB16 RHOU TRAT1 SLC16A12 BIRC3 HSF4 P2RY8 GJA1 TP63 FAM13A LAX1 VTCN1 ARHGAP25 RHOH WWC1 VSIG2 IRF4 CYP4F22 STC2 ZNF483 SLC28A3 NRN1 CX3CL1 CDC42EP4 H4C11 KANK1 GPC3 MLPH EN1 LCP2 EGR1 FGFRL1 PLIN5 SLC25A27 MYLK MAOB NPR2 LRRC75B VIM RHOF HLA-DQA2 WWC2 FAM47E HLA-DQA1 ITIH5 SHE C1QTNF7 PRDM1 ADGRL4 OLFM1 HAND2 PLCD3 MOK DYNC2H1 TCEAL1 PDGFD OPHN1 PCDHB14 BCL11B ADAM8 LPAR1 ARHGEF40 ERBB4 FZD7 CLU TRIO RELT GSN CAB39L LYPD6B KIF2C CMPK2 PEAR1 FBLN1 REEP6 SCUBE2 ZNF521 SOX10 MYBL2 LCP1 ACADSB COL10A1 JAG2 ALDH1A3 PTN COL25A1 RAB3IL1 SCGB2A2 LHFPL6 PTPRCAP MFAP4 RNASE6 PDZD4 WLS SLA CDKN2C ARHGEF5 C1QB SH2D1A VPREB3 ICAM3 SAMD9L TEAD3 MYCT1 TCN1 SNAI2 PLAC9 SLC22A17 GZMB CYP4X1 NKG7 TCEAL7 CD3E PXDC1 CDC20 MRC2 ABL1 MZB1 PAWR GAS1 UBE2T KCNIP2 TENT5A SAMD4A CYB5R3 DLG5 CDKN2A CT83 CD37 HORMAD1 WEE1 CAVIN1 PLPP3 SEMA3D SASH1 CKB FMOD CD248 MAGI2 DNAAF11 RANBP3L NOVA1 LMNA ACACB LAMC3 LRP6 PRELID2 KRT5 SLC7A5 P2RX5 LIMS2 LYPD6 NFIB CD38 JAM3 NUF2 EGF IRF8 ERRFI1 LIMCH1 COL16A1 FAHD2B SPON2 RPS6KA6 DLC1 DTNA MELK CRACR2B DPT TNXB PLPP1 IL2RG ZNF385D TFF3 DHRS3 DTHD1 GATA3 DLGAP5 FOLR1 PARP15 INPP5J NIBAN3 CNOT12 GHR PALMD ECM2 PLN SBSPON SEPTIN6 CCNB1 MTARC1 GPRASP2 DIPK2B MGLL BMERB1 MMP11 HLA-DQB1 SRPX2 AKR1C3 SLAMF7 SORBS1 TAGAP BLK CAPN11 ITGA3 CD28 NELL2 SAMSN1 COL14A1 CD79B PLAAT5 NAV2 LMNB1 NCAM1 ADAMDEC1 ASPH FAM149A AADACL2 MT1E PKP4 TBX18 EVA1C ADGRD2 RFX8 DNAI4 FHL2 ACTG2 IGFBP2 AGAP1 CYTIP CTLA4 FCRL1 TMEM178A CLDN5 LIME1 SLAMF8 IRF7 CARD10 TMTC1 PER3 CEP70 CAT ZNF608 CAMK2N1 JPH2 CCR2 KALRN MUCL1 MEIS3 RND3 HLA-DMB IFT46 CSAD DCN COLEC12 LILRB1 PXN TMEM98 AIM2 PI16 DNALI1 PHLDB1 APOD NAALAD2 RNF150 NID1 TWIST1 FERMT3 CYBA MMP1 CCDC158 SEL1L3 COL17A1 IRX2 GSTO2 HMGCLL1 PLXDC1 PHLDB2 C17orf58 EOMES ARHGAP5 LPIN3 TDRD10 COL21A1 BIRC5 OAS3 ERMN MT1X CEACAM21 ARHGAP32 MPDZ CCN2 MT1A TNFAIP3 OMD SPRY4 SIK2 CLEC17A GTF2IRD2B PTPRS RBMS2 IRS2 FOXP2 INTU DES TRARG1 SOX17 DIP2C TMEM132C JAML FABP4 TTK ADAM28 PPP1R1B EGFL8 THNSL2 F3 ID4 VAV1 PTPRG CLDN8 HLA-DMA STARD13 CASQ2 CD3D CDON ARID5B RGMA WIF1 SOSTDC1 NEK10 PRR15 LYRM9 BRINP1 LAPTM5 ST8SIA6 PPP1R12B HIC1 MYO5C KLF4 CPB1 ZNF703 LAIR1 PCDH18 PTHLH TIMD4 CD36 SCML4 CD5 TM4SF18 LY96 NFIX RAC2 LYZ EGFR PTPRM TRMT9B ADGRV1 SSBP2 TIMP2 CDO1 ZNF10 HMCN2 BOC CXCL2 PODN SCN7A CSRNP1 KCNMB1 TMEM144 CCN1 PLD1 OVCH2 H3C12 HTRA1 SEMA5A KRT17 CD4 RRM2 HLA-DQB2 PLA2G2D ACSS3 TLR7 RIMKLB AGTR1 LRFN5 EDNRA BANK1 PTGER3 TCIM STK32B ISM1 SIT1 TTC8 EBF2 GPR171 TEAD1 CD34 CDC42EP5 SEMA3C SLC19A2 PKD1L2 ITGAX PI15 LRRN4CL CRTAP IFI6 F8 MPPED2 LILRA4 SPRY2 PLSCR4 ABCA9 EZH1 RPS6KA5 THEMIS CHST3 ADRA2A MMP9 IDO1 APOC2 RASD1 DAAM2 PLLP ITGAL LY9 ATF3 MAP4K1 TPM2 ETV7 DAB2IP PLXNB1 CHRDL1 HPSE2 NPNT KANK2 SERP2 TTC23 ME3 MFAP5 PNOC PDE1C CD3G ACOX2 TIGIT SGCB LAMA4 SOX13 ELN SETBP1 PLEKHH2 CTNND1 BICDL1 TRAF3IP3 CFD NEDD4L SDC4 FOXA1 EGFLAM LGALS12 NDST1 PNPLA2 MEST CCDC74A NLGN1 H2AC13 CENPE CALML5 ANO1 MAMDC2 RSAD2 LILRB4 PPP2R3A KLK5 LRP1 TRNP1 AHNAK LRP2 SLK ZFHX4 RBP4 APBA1 RASL11A AMOT QRFP SNX33 TPBG HEPACAM SYTL2 TRIM29 PRKAR2B ITGA11 NFATC4 BICC1 NT5DC3 SGCE TTC24 CSF2RB JPT1 CCR7 DENND2A IQGAP3 AOC3 FCRL3 DOCK1 CITED4 C1orf21 PARVG PLK2 H3C4 CHDH EVI2B PDZRN3 IL10RA PIK3R1 SMTN CDK1 TASL EAF2 TMEM47 ANO2 S100A7 H1-5 SFRP1 SPATA6 SMOC2 MICU3 SHF TPO SPTBN1 LAMC2 C14orf132 PTK2B GREB1 NAV3 CFL2 PLEKHA6 S100A8 PHLDA3 KLF5 S1PR4 PLCB1 DPY19L2 RNF180 STAP1 EGR2 LAMA2 PARD3B ITGA4 ISG20 RGS2 SNTA1 PLA2G7 ESR1 ZNF334 HEPACAM2 GLT8D2 CCR1 FAM184A CPNE5 OLFML2A ZNF462 INPP1 COL7A1 TMC6 EPB41L5 TRPC6 ETV5 FOXO3 PMP22 SAV1 RCAN1 PPT2 PDE9A SYNM ERBB2 RNASE4 SLC26A3 AFDN DENND2B NR2F1 FAM107A TNS1 SEMA3G PATL2 TUBB2B LARP6 SGCD PTPRC PDGFRA PDLIM3 CD84 DSTN PELI2 TRO P3H2 LRRC15 MAML2 DPYSL3 MOB3B ZFP36 PARVA POU2F2 DST CDH23 MYH11 LY86 KCNAB1 HOXA6 TMPRSS2 PITX1 PKD2 SLC27A1 SHISA2 TCL1A BUB1 CTTNBP2 LGR6 JUN PSD3 TBC1D10C MYOM2 MSRB3 ZNF704 H3C13 RUSC2 CST7 UBD IRS1 PIK3CD MUC15 RGS6 SPRED2 KRT81 HOXA5 CRMP1 ZNF831 LEF1 PDK2 CNN1 IGFBP4 CEBPD SHANK3 NEBL KLF9 CIRBP MYO9A STAC2 PRX LEP PKDCC ADAMTS5 ITGB4 GPR174 GJC3 GPD1L HSPB7 CYBB SERPINA5 S100P CITED1 CYB5D2 AMT RORA MCC PLIN4 TMEM200B ROBO3 SBF2 HLA-B CACNA1D CST1 ADAMTS12 FGF14 CYBRD1 PKP2 CCDC3 ZBTB4 KCNAB2 NRG1 SAMD5 ARHGAP9 TFEC CD52 CRYAB IRX3 IGFBP3 TLN2 ZYX ICOS PARD3 TYROBP PCOLCE2 NDC80 HSPB6 APBB2 NCKIPSD ARHGAP6 TPX2 UACA VNN2 ADH1B OSBPL1A SLC19A3 TAC1 NRXN1 SCARA3 AJUBA XDH PAK3 ANG OASL TWIST2 CRIM1 EPHX2 GAS7 NLRC5 AOX1 TRPC1 S100B HYI PLAT CCN5 PTPRT IQCN ID1 LDLRAD2 ARHGAP20 ARHGAP30 MTUS1 EXO1 GPD1 FILIP1L LPL KRT15 CAMK4 ENTREP1 PDE3A DKK3 CR2 CCR8 PLEKHA5 COX7A1 DNM1 CFAP43 C9orf152 CDKN1C FLRT3 CIDEC ARSD GRIA4 CAV2 EMP2 ARHGEF37 MPP2 VAT1 CASZ1 CHRD STARD9 ABCA10 CTNND2 PCK1 IGFBP5 NPDC1 RECK DIXDC1 ACADL GALNT16 ITGB2 AFAP1L2 SLAMF6 SNED1 SEMA3B CARMIL2 DPYSL2 GRID1 HOXD3 SELL PALM SPRY1 BCL6 SRF ROBO4 CEP112 MITF H2BC11 IGSF10 SDK1 PAMR1 NCALD CYP4F12 IFI30 TEF IFI44 HYCC1 LGR4 CCDC85A PDE5A CD2 WDR13 RGPD8 NFASC BCL2A1 SRGN WTIP SPSB3 UTS2 H1-1 AMOTL1 VXN APOC1 GARNL3 NR4A1 IPCEF1 ADAMTS9 C11orf52 GFPT2 ZFYVE21 CHST9 EPAS1 PLCZ1 C1QC HLA-DPA1 MEOX2 EMP1 HCLS1 TRIM9 STOX2 AKR1C2 IRX5 FRMD6 HMGCS2 FYB2 FAT4 GPR17 ITM2A CTSS CPLX1 MME ADHFE1 THBD ALX4 PTPN14 PDLIM4 OR5P2 MYBPC1 TMEM156 RCAN2 ANXA1 SELENBP1 NOS1AP TIMP4 MS4A1 EHD2 CDC42BPA IKZF1 ADGRA2 HCST KIF16B FOSB THRA SLC25A4 C1QA CLXN SAMD9 EEPD1 CCR6 OAS1 DAPP1 SOD3 COL11A1 TENT5B FREM1 BCAM MNDA AQP7 CD53 ZDHHC11B RUNX1T1 NDRG2 LUZP2 CGNL1 IHO1 LMOD1 S100A9 SH2D2A MAPK8IP1
